Paper: PMC9491252 (part 2 of 2)
Gene lists read by software from the paper's tables and supplementary files (Rummagene). Names were converted to human gene symbols, whatever the organism studied; row order is not kept.

Column: 41598_2022_20139_MOESM3_ESM.docx-2-Gene_1
Caption: that decreased in expression (top results in Table 3, full list in Supplemental Table **S3**)  Supplementary Tables
Genes (1757): AADACL2, ABCA5, ABCB1, ABCB11, ABCB4, ABCB7, ABCC3, ABCD3, ABHD14B, ABHD16A, ABHD17A, ABHD17C, ABHD5, ABI2, ABL2, ABLIM3, ACADM, ACADSB, ACE, ACLY, ACOT1, ACOT7, ACOT8, ACOX3, ACP1, ACSL6, ACTL6A, ACTN1, ACVR1, ACVR2A, ADA, ADAM17, ADAM8, ADAM9, ADARB2, ADD1, ADGRD1, ADH5, ADHFE1, ADORA2B, ADPRH, ADSL, AFTPH, AGAP6, AGK, AHCYL1, AHCYL2, AIFM1, AIP, AK5, AKAP7, ALCAM, ALDH16A1, ALDH3B1, ALG1, ALG2, ALG3, ALKBH4, ALOX5, ALPK1, AMBRA1, AMFR, AMIGO2, AMMECR1, AMPH, AMT, ANGPT1, ANGPTL2, ANKHD1, ANKMY1, ANKRD11, ANKRD17, ANKRD28, ANKRD36, ANKRD37, ANKRD49, ANKRD6, ANKS1A, ANKS3, ANXA2, ANXA4, AP1AR, AP3D1, AP3S2, AP4E1, AP4M1, AP5M1, AP5Z1, APBB2, APBB3, APC2, APH1A, API5, APOL2, APPL2, APTX, AQP3, ARB2A, ARGLU1, ARHGAP11A, ARHGAP9, ARHGEF2, ARHGEF40, ARID1B, ARID3B, ARID4B, ARL4A, ARMC6, ARMC8, ARMCX3, ARMCX5, ARMCX6, ARNT, ARRDC2, ASCC2, ASIC1, ASMTL, ASPH, ATF3, ATF7IP2, ATG16L1, ATG4B, ATL1, ATOSB, ATP2C2, ATP5F1D, ATP5MC3, ATP6AP2, ATP6V1A, ATP8B3, ATPAF1, ATXN1, ATXN2L, AUTS2, AXIN2, B3GALT4, B4GALNT3, B4GALT3, BABAM2, BACE1, BAG1, BAIAP3, BARD1, BAZ2A, BBS1, BBS10, BCAS4, BCL11A, BCL2L11, BCL6, BCL7B, BCO2, BCOR, BECN1, BET1, BEX2, BEX3, BICD1, BIN1, BIRC2, BLOC1S6, BNIPL, BOLA2B, BPHL, BRAF, BRAT1, BRD8, BRF1, BRPF1, BRWD1, BSG, BST2, BTLA, BTNL8, BUB1, C11orf21, C11orf58, C15orf61, C17orf58, C19orf44, C1QTNF6, C1orf122, C2, C20orf204, C22orf23, C22orf39, C8orf82, C9orf72, CADM1, CALM1, CALM3, CALML4, CAMK2B, CAMTA1, CAMTA2, CAPN1, CAPN12, CAPN5, CAPRIN1, CAPRIN2, CARD8, CASK, CAT, CCDC148, CCDC24, CCDC25, CCDC28A, CCDC30, CCDC32, CCDC88A, CCDC91, CCL2, CCM2, CCN6, CCND3, CCNG1, CCNJL, CCNL1, CCNL2, CCNT1, CCNT2, CCP110, CCR3, CCSER2, CCT5, CCT6A, CD14, CD163, CD22, CD226, CD33, CD36, CD3G, CD86, CD9, CD99L2, CDC123, CDCA3, CDK10, CDK12, CDK13, CDK16, CDK2AP2, CDK5RAP2, CDK6, CDK8, CDKN2C, CDYL, CEBPZ, CEP164, CEP41, CEP78, CEP95, CEPT1, CERS1, CERS3, CERT1, CES2, CES4A, CFAP410, CFAP77, CFL2, CFLAR, CHCHD1, CHCHD3, CHCHD4, CHCHD7, CHD4, CHD7, CHFR, CHKA, CHMP7, CHRNA7, CHSY1, CIAPIN1, CIART, CITED2, CKLF, CLDN11, CLDN12, CLEC12B, CLEC1B, CLEC2D, CLK1, CLK3, CLK4, CLMN, CLN5, CLN6, CLOCK, CLTA, CLTRN, CMC1, CMKLR2, CMTM3, CMTM5, CNEP1R1, CNNM2, CNNM3, CNOT1, CNR1, CNTN4, CNTNAP2, CNTRL, COA4, COA8, COASY, COBLL1, COG5, COL18A1, COL9A1, COMMD7, COPG1, COQ10A, COQ4, COQ6, COX6A1, CPD, CPEB4, CPTP, CRELD2, CREM, CRLS1, CRMP1, CRYGN, CRYZ, CRYZL1, CSAD, CSF2RA, CSGALNACT1, CSNK1G3, CSNK2A1, CTCF, CTDSPL2, CTNNA1, CTNNB1, CTNNBIP1, CTPS1, CTSC, CUL4A, CXCR2, CXorf38, CYB5A, CYB5B, CYB5R1, CYFIP2, CYP1A1, CYP20A1, CYP2R1, CYSLTR2, CYYR1, DAB2, DACT1, DAGLB, DAPK3, DARS2, DAZAP2, DBF4B, DBP, DCAF10, DCAF17, DCHS2, DCP2, DCUN1D4, DDAH2, DDOST, DDT, DDX10, DDX19A, DDX24, DDX3X, DDX42, DDX5, DDX59, DELE1, DENND1C, DENND4C, DEPDC1B, DERA, DFFB, DGKZ, DGUOK, DHFR, DHRS13, DHX33, DICER1, DIO1, DKC1, DLG2, DLG4, DLGAP4, DMAC2, DMTF1, DMXL2, DNAAF11, DNAJB1, DNAJB11, DNAJC13, DNAJC14, DNAJC19, DNAJC21, DNAJC27, DNAJC28, DNAJC4, DNAJC5B, DNASE1L2, DNHD1, DOCK2, DOCK4, DOCK8, DOLPP1, DPP8, DRAP1, DRC4, DRC8, DSE, DSN1, DTNA, DUSP10, DUSP18, DUSP19, DUSP22, DUT, DVL1, DYNC1H1, DYNC1I2, DYNC2H1, DYRK2, EBAG9, EBF1, ECE1, ECHDC1, ECSIT, EDNRB, EEF1AKMT2, EEF1G, EFCAB11, EFEMP2, EFNB2, EFTUD2, EIF2B4, EIF2B5, EIF4A2, EIF4G1, ELF1, ELOC, ELP3, EMC1, EMC4, EMC9, EME2, EMP3, EMSY, ENG, ENPP2, ENTPD4, EOGT, EPAS1, EPB41, EPB41L4A, EPHA1, EPN2, EPS15, EPS8, ERAL1, ERC1, ERCC1, ERCC3, ERGIC2, ERRFI1, ERVK3-1, ERVW-1, ESCO1, ESPL1, ESR1, ESRRA, EXOC6, EXOC7, EXOSC3, EXPH5, EZH1, F8, FADS2, FAF1, FAH, FAHD1, FAHD2A, FAM107A, FAM114A2, FAM13A, FAM13B, FAM167A, FAM193A, FAM199X, FAM217B, FAM234A, FAM90A1, FANCM, FAR2, FARS2, FAS, FBLN5, FBXL13, FBXL14, FBXL19, FBXO24, FBXO25, FBXO32, FBXO42, FBXO5, FBXW11, FCHSD1, FCRLA, FDFT1, FEZ2, FGF11, FGFBP2, FGFR1, FGFR1OP2, FHIP2B, FHL2, FHL3, FIRRM, FKBP10, FKBP14, FKBP8, FLNB, FLT1, FMC1, FMR1, FN3KRP, FNBP4, FNDC5, FOCAD, FOXK2, FOXN3, FOXP1, FOXRED2, FRMD6, FRMD8, FSTL3, FTSJ1, FUS, FUZ, FXR1, FYRD1, GABARAPL1, GABBR1, GABRB3, GALNT10, GAR1, GAS2, GAS7, GBA2, GBGT1, GBP1, GBP5, GCLC, GCNT1, GCSAM, GDAP1L1, GDE1, GDI2, GEMIN4, GET4, GFUS, GGACT, GIGYF2, GIMAP4, GIPC3, GIT1, GIT2, GK5, GLCE, GLDN, GLG1, GLS, GLT8D1, GMNN, GMPR, GMPR2, GMPS, GNA12, GNAL, GNAS, GNB4, GNG2, GNPDA1, GNS, GOLGA2, GOLGB1, GOLT1B, GORASP1, GORASP2, GOSR2, GPBAR1, GPER1, GPI, GPR171, GPR18, GPR34, GPR85, GPRC5C, GPS1, GPX4, GRAMD1C, GRK2, GSDME, GSG1, GSTO2, GTF2I, GTF3C5, GTPBP6, GTPBP8, GYPA, H2AX, H3-3B, HACE1, HADHA, HARS1, HARS2, HAUS1, HBS1L, HDAC8, HDAC9, HDLBP, HECW2, HELB, HEMK1, HENMT1, HEPH, HERC2, HERC5, HERPUD1, HES4, HESX1, HGH1, HIC1, HIP1R, HLA-DOB, HMGB2, HMGB3, HMMR, HNRNPA3, HNRNPC, HNRNPD, HNRNPF, HNRNPH1, HNRNPLL, HNRNPU, HNRNPUL1, HOOK1, HOPX, HOXA10, HOXA3, HPGD, HPS1, HPS5, HPSE, HRAS, HS6ST1, HSD17B1, HSD17B12, HSD3B7, HSF1, HSF2, HSPA4L, HSPE1, HTATIP2, IBA57, ICAM4, IDE, IFI16, IFI27, IFT22, IFT56, IFT80, IFT88, IGF1, IGF2, IGF2BP2, IGFBP2, IGFLR1, IKZF1, IKZF3, IL15, IL15RA, IL2RA, IL7, ILK, ILKAP, IMMT, IMPA1, INIP, INO80E, INPP5F, INPPL1, INSL3, INTS11, INTS2, INTS3, INTS6L, IP6K2, IPO11, IQCB1, IQCC, IQGAP1, IQSEC1, IQSEC2, IRAK1, IRF3, IRF9, IRX3, ISCU, ISG20, ISOC2, ISYNA1, ITGA2, ITGA4, ITGAV, ITGB4, ITGB8, ITK, ITPR1, IWS1, JAKMIP1, JAM2, JAM3, JAZF1, JMJD4, JMJD8, JPT1, JPT2, KAT6B, KCND3, KCNMA1, KCNQ3, KCTD10, KDM1B, KDM2A, KDM2B, KDM5A, KDM5B, KDM5D, KDM8, KIAA0930, KIAA1586, KIF21A, KLC4, KLF10, KLF6, KLF8, KLHDC1, KLHDC4, KLHL20, KLHL21, KLHL28, KLHL35, KLHL5, KLHL7, KLHL8, KMT2E, KRABD2, KRIT1, KRT72, KRT73, L2HGDH, L3MBTL1, LAMA5, LAMP3, LAMTOR5, LARGE1, LAT2, LBH, LBX2, LCMT1, LCN10, LCORL, LDLRAD4, LEPR, LGALS3BP, LGALS9C, LGR6, LIG3, LIG4, LILRB2, LILRB5, LIMCH1, LIMK2, LIN54, LIPC, LIPT1, LMBRD1, LMF1, LMLN, LMO4, LNPK, LOC102724023, LOXHD1, LPAR1, LPAR3, LPAR6, LPCAT1, LPIN1, LRCH3, LRP1, LRPPRC, LRRC2, LRRC37B, LRRIQ3, LRRN3, LSM14A, LTA4H, LTAP1, LTBP1, LTF, LTK, LUC7L, LY6E, LY6G5B, LYG1, LYSET, M1AP, MACF1, MAF1, MAK, MAMDC4, MAML3, MAN2A2, MAN2B2, MANBA, MAP2K5, MAP2K6, MAP3K11, MAP3K12, MAP3K14, MAP3K15, MAP3K3, MAP3K4, MAPK14, MAPKAPK5, MARK4, MASTL, MAT2A, MATCAP1, MATR3, MAU2, MBD1, MBNL1, MBOAT2, MBP, MC1R, MCC, MCF2, MCM3, MCMBP, MCOLN2, MDGA1, MDM2, MEAF6, MED12, MED14, MED16, MEF2D, MEGF6, MEMO1, MEOX1, METRN, METTL8, MFSD1, MFSD8, MGLL, MGRN1, MICAL2, MICOS10, MINDY2, MIS18BP1, MITF, MKRN1, MLH1, MLX, MMAA, MMP17, MOB4, MOGS, MOSPD1, MOSPD2, MPDU1, MPI, MPND, MPP2, MPPE1, MRO, MRPL43, MRPL48, MRPL53, MRPS2, MRPS34, MS4A1, MS4A4A, MSL1, MSL3, MSR1, MSRB3, MST1, MT1F, MTCH2, MTFR2, MTHFD1, MTHFD2L, MTMR10, MTMR12, MTMR14, MTNAP1, MTR, MTRF1, MTSS1, MTURN, MVK, MXD1, MXI1, MYB, MYCBP2, MYG1, MYO7A, MYRIP, MZT2B, N4BP1, NAA60, NAA80, NADSYN1, NAGK, NCAPG, NCEH1, NCF2, NDUFA10, NDUFA13, NDUFAF2, NDUFAF3, NDUFB3, NDUFB5, NDUFB6, NDUFS1, NECAB1, NECAB3, NECAP1, NEDD4L, NEFM, NELFA, NEXN, NF2, NFATC2, NFATC3, NFIA, NFKB1, NFYC, NGDN, NGLY1, NIBAN3, NISCH, NKAP, NLRC3, NME3, NME7, NMRK1, NOL4L, NOP10, NOP16, NOP53, NOVA1, NPHP3, NPHP4, NPM1, NPRL2, NPRL3, NR2C2, NR3C1, NR3C2, NR6A1, NRBP1, NRG1, NRGN, NRN1, NRP1, NRP2, NSL1, NSMAF, NT5C3B, NT5E, NTPCR, NUDCD1, NUDT16L1, NUDT4, NUMB, NUP214, NUP42, NUP50, NUP62CL, OAS1, OAS2, OAT, OAZ1, OAZ2, ODF2L, OGFOD3, OGG1, OPA1, OR2AT4, OR2T2, OR2T33, OR3A3, OR51I2, OR52N5, ORAI2, OSBP2, OSBPL2, OSBPL3, OSCAR, OVOL1, P2RX5, P2RX7, P2RY10, P4HB, PAAF1, PABIR3, PACRGL, PAM, PANK2, PAQR4, PAQR6, PARP14, PARP15, PARP8, PARPBP, PATZ1, PAX8, PBK, PBX1, PCDH1, PCDHGA9, PCF11, PCGF3, PCID2, PCK2, PCMTD1, PCMTD2, PCYT2, PDCD10, PDCD2, PDCD6IP, PDE4DIP, PDE8A, PDE8B, PDGFC, PDHA1, PDLIM5, PEDS1, PEX1, PEX26, PEX5, PEX5L, PFN2, PGA4, PGAP1, PGAP2, PGRMC2, PHACTR2, PHACTR4, PHF14, PHF20L1, PHF23, PHF8, PHIP, PIAS2, PIEZO1, PIGG, PIGN, PIGO, PIGQ, PIGW, PIH1D1, PIK3R1, PIK3R3, PILRB, PIM2, PIM3, PITPNM3, PITRM1, PKD2, PKLR, PKP4, PLA2G12A, PLA2G4B, PLA2G6, PLAAT5, PLAC8, PLAGL1, PLCB3, PLEKHF1, PLEKHG7, PLIN2, PLOD2, PLSCR3, PLXNA3, PML, PNISR, PNP, PNPLA8, PNRC2, POFUT3, POLD4, POLI, POLM, POLR1B, POLR1D, POLR1H, POLR2G, POLR2M, POLR3E, POLR3H, POMC, POP4, POU5F1, PPARGC1B, PPCDC, PPCS, PPHLN1, PPIA, PPIE, PPIF, PPM1L, PPM1N, PPP1CC, PPP2CB, PPP2R1A, PPP2R1B, PPP2R3A, PPP3CA, PPP6R3, PRDM1, PRDM10, PRELID3A, PRICKLE1, PRICKLE2, PRIMPOL, PRKAG2, PRKD3, PRLR, PRMT3, PRMT9, PRPF38B, PRPS2, PRPSAP2, PRR14, PRR29, PRR3, PRR5L, PRRC2C, PRRG2, PRSS51, PRXL2B, PSAT1, PSENEN, PSMA5, PSMA6, PSMB9, PSMC6, PSPN, PSTPIP1, PTAR1, PTBP1, PTBP2, PTCD2, PTDSS2, PTGS2, PTMA, PTMS, PTOV1, PTP4A2, PTPA, PTPMT1, PTPN22, PTPRA, PTPRN2, PUS7L, PXK, PYCR1, PYGL, PYM1, R3HDM1, RAB12, RAB13, RAB15, RAB29, RAB2A, RAB34, RAB38, RABL6, RACK1, RAMP1, RANBP1, RANBP10, RANBP3, RANBP6, RAPGEF3, RASA4, RASGRP1, RASGRP3, RASSF1, RBAK, RBBP6, RBM14, RBM17, RBM23, RBM28, RBM7, RBMS1, RBMS2, RBPJ, RBPMS, RCOR3, RDX, REEP1, REEP4, REEP5, REL, RELT, REST, RETREG1, RETREG2, RFC2, RFK, RFTN2, RFX2, RGMA, RGPD1, RGPD5, RGPD6, RGS14, RGS6, RHEX, RHNO1, RHOC, RHOH, RHOQ, RHOT1, RIC3, RIPOR1, RIPOR2, RLIG1, RMDN1, RMDN2, RMDN3, RMI2, RMND5B, RNF111, RNF125, RNF144B, RNF146, RNF149, RNF4, RNF7, RNH1, RNPEPL1, RNPS1, ROCK2, ROM1, RPAIN, RPAP1, RPE, RPH3A, RPL18, RPL31, RPL32, RPL36A, RPL5, RPL6, RPRD1A, RPS15A, RPS6KA1, RPS6KA2, RPS6KA5, RPUSD1, RPUSD3, RSBN1L, RSF1, RSPH3, RSPH4A, RSPRY1, RTEL1, RUNX2, RUSC1, RUSC2, RUSF1, S100A6, SACM1L, SACS, SAMD4A, SAMHD1, SAMM50, SART1, SBF2, SC5D, SCAF11, SCAMP5, SCARB2, SCFD2, SCMH1, SCN1B, SCN9A, SCRN1, SCRN3, SCUBE2, SCYL2, SDAD1, SDC1, SDF4, SDR39U1, SEC11C, SEC14L1, SEC31A, SEC31B, SEC61A2, SELENBP1, SELENOF, SELP, SELPLG, SEMA4B, SEMA4C, SEMA4D, SEMA6A, SENP3, SEPHS1, SEPTIN2, SEPTIN3, SEPTIN9, SERBP1, SERGEF, SERPINB6, SERPING1, SET, SGF29, SGK1, SGSM3, SH3BP2, SIGLEC15, SIGLEC7, SIVA1, SIX5, SKA2, SLBP, SLC11A1, SLC11A2, SLC12A4, SLC12A5, SLC14A1, SLC15A4, SLC17A9, SLC19A2, SLC1A2, SLC1A3, SLC20A1, SLC24A1, SLC25A13, SLC25A3, SLC25A43, SLC25A46, SLC26A7, SLC27A3, SLC2A4, SLC33A1, SLC35A3, SLC35B2, SLC35C1, SLC35E2B, SLC35H1, SLC38A2, SLC38A9, SLC3A2, SLC47A2, SLC48A1, SLC66A3, SLC67A1, SLC6A6, SLC75A1, SLC8A1, SLC8A3, SLC9A6, SLC9A7, SLF2, SLFN5, SLU7, SMAD2, SMARCA4, SMARCAL1, SMARCB1, SMARCC2, SMARCD2, SMARCE1, SMC6, SMG6, SMIM1, SMIM30, SMUG1, SNAP23, SND1, SNRNP35, SNRNP70, SNRPG, SNTB1, SNX10, SNX14, SNX18, SNX2, SNX21, SOS2, SP1, SP3, SPAG9, SPAST, SPATS2L, SPECC1, SPECC1L, SPG11, SPG7, SPIDR, SPIN3, SPOCK1, SPP1, SQSTM1, SREK1, SRGAP3, SRP19, SRP54, SRPK1, SRPK2, SRRM2, SRSF11, SRSF2, SRSF7, SSBP1, SSBP2, SSBP3, SSH2, SSH3, SSR4, ST3GAL1, ST3GAL6, STAC, STAT4, STAT5A, STAU2, STEAP3, STEAP4, STIM2, STK17B, STK25, STMN3, STOML1, STOML2, STRIP1, STX16, STX17, STX3, STX4, SUCLG1, SUCO, SULT1A1, SUMF2, SUN1, SUPT7L, SUZ12, SWT1, SYNE1, SYNJ2, SYNRG, SYTL2, SZT2, TADA2B, TAF11, TAF1C, TANK, TAP2, TASOR, TAX1BP3, TBC1D10B, TBC1D17, TBCK, TCAF1, TCEANC2, TCERG1, TCF3, TCOF1, TCP11L1, TCTN1, TCTN3, TDRP, TESPA1, TEX264, TFAP2E, TFDP2, TFR2, TGFBI, TGOLN2, THAP5, THUMPD3, TIAL1, TIAM2, TIMM17B, TIMMDC1, TINF2, TIPARP, TIPRL, TK2, TLE3, TLE5, TLL2, TMA16, TMED9, TMEM11, TMEM123, TMEM126B, TMEM134, TMEM138, TMEM144, TMEM147, TMEM169, TMEM175, TMEM184B, TMEM191C, TMEM205, TMEM220, TMEM231, TMEM250, TMEM256, TMEM44, TMEM45B, TMEM50A, TMEM59, TMEM63A, TMEM86B, TMF1, TMUB2, TMX3, TNC, TNFSF13B, TNFSF15, TNIK, TNK2, TNS2, TOE1, TOMM6, TOP3A, TP53BP1, TP53I11, TP53I3, TP53INP1, TP63, TPM2, TPP1, TPRN, TRA2A, TRABD, TRAF3IP3, TRAK1, TRAPPC9, TRIB3, TRIM23, TRIM36, TRIM6, TRIM62, TRIM7, TRIM73, TRIM8, TRIP6, TRIQK, TRMT10A, TRPV1, TSC1, TSC2, TSC22D2, TSEN15, TSLP, TSPAN10, TSPAN14, TSPAN32, TSPO2, TSSC4, TSTD2, TTC13, TTC31, TTC33, TTC39B, TTC39C, TTC7A, TTC7B, TTI1, TUBA1A, TUBA4A, TUBB6, TUBGCP2, TUBGCP6, TUFT1, TXNDC17, TXNRD1, TYMS, U2AF2, U2SURP, UACA, UBAC2, UBALD1, UBC, UBE2D1, UBE2D2, UBE2F, UBE2H, UBE2I, UBE2T, UBE2W, UBE3A, UBE4B, UBFD1, UBR4, UBR5, UBTF, UBXN6, UFD1, UGGT2, UMAD1, UPF3B, UPP1, UQCC1, URGCP, USP13, USP28, USP30, USP33, USP35, USP39, UTP23, UTP6, VAV3, VCAN, VCF2, VDAC2, VIPAS39, VIPR1, VOPP1, VPS11, VPS53, VSIG4, VTI1A, VWA3B, WARS1, WDPCP, WDR11, WDR19, WDR27, WDR37, WDR45, WDR48, WDR86, WDR89, WIPF1, WIPI2, WLS, WTAP, WWP1, WWP2, XAF1, XBP1, XPO5, YAF2, YBEY, YME1L1, YPEL5, YWHAB, YWHAE, ZBED8, ZBTB17, ZBTB38, ZBTB46, ZC3H10, ZC3H15, ZC3H18, ZCCHC14, ZCCHC17, ZDHHC13, ZDHHC16, ZDHHC23, ZDHHC24, ZDHHC9, ZFC3H1, ZFR, ZFX, ZFYVE28, ZMAT3, ZMIZ2, ZMYM6, ZMYND10, ZNF10, ZNF106, ZNF107, ZNF134, ZNF142, ZNF175, ZNF181, ZNF207, ZNF217, ZNF224, ZNF227, ZNF23, ZNF25, ZNF253, ZNF268, ZNF280D, ZNF286A, ZNF3, ZNF320, ZNF331, ZNF343, ZNF345, ZNF385C, ZNF408, ZNF426, ZNF440, ZNF446, ZNF493, ZNF497, ZNF506, ZNF507, ZNF567, ZNF568, ZNF570, ZNF574, ZNF577, ZNF584, ZNF606, ZNF608, ZNF611, ZNF614, ZNF628, ZNF644, ZNF689, ZNF708, ZNF711, ZNF74, ZNF75A, ZNF764, ZNF780A, ZNF816, ZNF823, ZNG1A, ZNRF1, ZSCAN18, ZSWIM8, ZWINT
